Paper: PMC7947696
Gene lists read by software from the paper's tables and supplementary files (Rummagene). Names were converted to human gene symbols, whatever the organism studied; row order is not kept.

Column: Table_2.xlsx-Sheet1-Target_Gene
Caption: searched miRNAs targeting EZH2 in ENCORI (http://starbase.sysu.edu.cn/) and miRTarBase (http://mirtarbase.mbc.nctu.edu.tw/php/search.php) ( Table S1 and **S2**)  Click here for additional data file
Genes (26): ABCA1, ARF1, ARID1A, ARL4C, CCL26, CDC34, CDK6, CEBPA, CLDN12, EID1, EIF2B2, FABP4, FGG, FHIT, GDAP1, HMGA2, KDM1A, LPL, MCL1, PPARG, PPP1R13L, SMYD1, TMBIM1, TRIM71, WDR77, ZDHHC18
